Paper: PMC12391224
Source: Rummagene, which extracts columns of genes from supplementary tables. Genes are given as human symbols even where the study used another organism, and not in the table's order.

Column: 10439_2025_Article_3755.nxml-Table_2-Cell_ID_1
Genes (9): ACKR2 C5 CD80 ARHGEF15 UBA7 C7 MAB21L3 NDUFA2 C6
